Paper: PMC13755597
Gene lists read by software from the paper's tables and supplementary files (Rummagene). Names were converted to human gene symbols, whatever the organism studied; row order is not kept.

Column: v1.xml-Table_1-Gene
Genes (6): IDO1, KYNU, GAPDH, MT-CO2, IL6, PLA2G4A
